Paper: PMC9491006 (part 1 of 3)
Gene lists read by software from the paper's tables and supplementary files (Rummagene). Names were converted to human gene symbols, whatever the organism studied; row order is not kept.

Column: 13148_2022_1333_MOESM12_ESM.xlsx-PC3-3D-DhMRs-genelist-Supplemental_Table_4A_Hyper-DhMRs_affected_genelist_of_3D-cultured_cells
Caption: in the 3D-cultured 22RV1 and PC3 cells compared with 2D controls, respectively (Additional file **12**)  Additional file12: Table S4. Analysis of hMeDIP-seq and RNA-seq data of prostate cancer cells
Genes (1555): A1CF, AACS, AADACL2, ABCA2, ABCA7, ABCB9, ABCC1, ABCC11, ABCC3, ABCC5, ABCC6, ABCG1, ABHD17C, ABHD2, ABI2, ABLIM2, ABTB2, ACAD10, ACER3, ACOT7, ACOX2, ACSBG1, ACSS2, ACTN1, ACTN4, ACVR2B, ADAM12, ADAM17, ADAM19, ADAMTS12, ADAP1, ADARB2, ADCK5, ADCY10, ADCY3, ADCY8, ADGRA3, ADGRB1, ADGRD1, ADGRE3, ADGRF1, ADGRG1, ADGRG2, ADGRG3, ADGRG5, ADHFE1, ADIPOQ, ADPRHL1, ADRB2, ADRM1, AFAP1, AFAP1L1, AGO2, AHRR, AIFM2, AK2, AK4, AKAP12, AKAP6, AKR1A1, AKR1B15, AKT2, ALAS1, ALG9, ALPK2, AMFR, AMN, AMZ1, ANGPTL2, ANK3, ANKMY1, ANKRD11, ANKRD17, ANKRD24, ANKRD29, ANKRD40, ANKS1A, ANO1, ANP32A, ANTXR2, ANXA6, AP1B1, AP1G2, AP1S1, AP2A2, AP5B1, APBA2, APLNR, AQP3, ARF4, ARHGAP22, ARHGAP25, ARHGAP31, ARHGAP32, ARHGAP8, ARHGDIA, ARHGEF18, ARHGEF37, ARID1A, ARID5A, ARID5B, ARIH2, ARL13A, ARMC1, ARMC2, ARMC3, ARMC9, ARNT, ARPIN, ARRB1, ARRDC2, ARSI, ART4, ARVCF, ASAP2, ASB18, ASB6, ASIC1, ASPG, ASS1, ASXL2, ATAD2B, ATAD3A, ATCAY, ATP10A, ATP11A, ATP1A3, ATP2B2, ATP2C2, ATP5F1D, ATP6V0A4, ATP6V0E1, ATP6V1C2, ATP8B1, ATPAF2, ATR, ATXN1, ATXN7L1, AUNIP, AXL, AZGP1, AZIN1, B4GALNT2, B4GALNT3, B4GALT5, BAALC, BACE2, BACH1, BACH2, BAIAP2, BANP, BAZ1A, BAZ1B, BCAR1, BCAR3, BCKDK, BCL2L11, BCL3, BCO1, BCOR, BCORL1, BDH1, BEST1, BFSP1, BFSP2, BICC1, BICDL2, BICRA, BLVRA, BMERB1, BORCS8-MEF2B, BPI, BPIFB1, BPIFB2, BPIFB4, BPIFB6, BPTF, BTBD19, BUD31, C11orf68, C11orf86, C15orf62, C19orf38, C1QB, C1QTNF1, C1orf116, C21orf58, C2CD2, C2CD3, C3, C6, C6orf132, C8orf74, C8orf76, C9orf152, CABLES1, CABLES2, CABP1, CACNA1I, CACNA2D4, CACNB1, CACNB4, CACNG4, CAMK2G, CAMSAP3, CAP1, CAPN14, CAPN2, CAPZB, CARD11, CARHSP1, CARNS1, CARS1, CASP14, CASQ2, CASZ1, CAT, CATSPERD, CAV1, CBFA2T3, CBX2, CBX4, CBX7, CCBE1, CCDC112, CCDC39, CCDC50, CCDC57, CCDC88C, CCN4, CCN5, CCND3, CCNJL, CCNY, CCP110, CD3E, CD3G, CD55, CD70, CD9, CDC14B, CDC42EP4, CDCP1, CDH1, CDH4, CDH5, CDHR2, CDK18, CDK5RAP1, CDYL, CDYL2, CEBPB, CELF5, CELSR1, CEMIP, CEP112, CEP68, CERS4, CFAP45, CFAP99, CFD, CHCHD4, CHCHD6, CHD5, CHD7, CHMP1A, CHP1, CHRM3, CHRNA1, CHST3, CHST8, CHSY1, CIDEC, CIMAP1D, CLASP1, CLCA2, CLDN10, CLDN14, CLEC16A, CLIP1, CLIP2, CLK1, CLMB, CLMN, CLMP, CLSTN1, CLSTN3, CMC2, CMIP, CMSS1, CMTM4, CMTM8, CNGB1, CNN2, CNR2, COL13A1, COL18A1, COL21A1, COL22A1, COL26A1, COL27A1, COL5A1, COL5A3, COL6A2, COL9A3, COLEC10, COPS8, COQ8A, COX5A, CPAMD8, CPN2, CPNE5, CPSF1, CPT1A, CPT1C, CRADD, CRCP, CREB1, CREBBP, CRISPLD2, CRMP1, CROCC, CRTAM, CRYBB3, CRYBG3, CRYL1, CSDE1, CSF1, CSF1R, CSF3, CSGALNACT1, CSNK1A1, CSNK1D, CSNK2B, CSRNP1, CTBP1, CTBP2, CTCFL, CTDP1, CTDSPL2, CTNNAL1, CTNNBIP1, CTSB, CTSD, CTSS, CTTN, CUL2, CX3CL1, CXCL5, CYB561, CYBRD1, CYP26B1, CYP39A1, CYP4F12, CYP4F3, CYRIB, CYTH4, D2HGDH, DAB2IP, DAGLA, DCHS1, DCPS, DDHD1, DDX46, DEFB119, DENND2A, DENND3, DENND5A, DENND5B, DESI2, DGAT2, DGLUCY, DHCR7, DHODH, DHRS3, DHRS9, DICER1, DIO1, DIP2A, DIPK1B, DISC1, DKK2, DLG1, DLG5, DLGAP4, DNAH10, DNAH17, DNAJC17, DNAJC7, DNM1, DOCK1, DOCK2, DOCK5, DOCK6, DOP1B, DPH5, DPP9, DPY19L1, DPY19L4, DRC10, DRC7, DRC9, DSC3, DTX4, DYNC1I2, DYNLT4, DYSF, E2F2, ECE1, ECPAS, ECT2L, EDAR, EEF1A2, EEPD1, EFNA1, EHD1, EHF, EIF2AK2, EIF2AK4, EIF3B, EIF3G, ELFN1, ELFN2, ELL, ELN, ELOVL2, ELP4, EMILIN2, EMP2, ENAH, ENC1, ENPP2, ENPP6, ENTPD2, ENTPD6, EPAS1, EPB41L4B, EPC1, EPC2, EPHA2, EPHA8, EPHB4, EPHX1, EPHX3, EPPIN, EPS15L1, ERGIC1, ERN1, ERRFI1, ESPN, ESPNL, ESYT2, ETS1, ETS2, ETV7, EVC2, EXOC3L4, EXOC5, EXT1, FADS1, FAH, FAM120A, FAM13C, FAM171A1, FAM178B, FAM186A, FAM3D, FBLN1, FBLN2, FBLN5, FBN3, FBRSL1, FBXO38, FBXO42, FCHSD2, FCMR, FERMT2, FGD3, FGF19, FGF3, FHAD1, FHL1, FHL2, FILIP1L, FLNB, FMR1NB, FN1, FNBP1, FNBP4, FNDC3A, FNDC3B, FNIP2, FOXH1, FOXJ3, FOXK1, FSIP1, FTH1, FUT7, FZR1, G0S2, GABBR1, GABBR2, GABRR3, GALNT10, GALNT11, GALNT12, GALNT18, GALNT2, GALNT9, GANC, GAS6, GATAD2A, GCN1, GCSAM, GDF15, GDI2, GEM, GET4, GFOD1, GFOD2, GFRA2, GJB2, GLG1, GLI3, GM2A, GMEB1, GNA12, GNA15, GNAS, GNB1L, GNG12, GNG7, GNGT1, GNPNAT1, GORASP2, GPANK1, GPAT3, GPR107, GPR17, GRAMD2A, GRB10, GRIN2D, GRIPAP1, GRK2, GRK4, GRWD1, GSDMD, GSDME, GSE1, GSG1L, GTF2IRD1, GXYLT2, H3-3B, HADHB, HAL, HAO1, HCCS, HDC, HECTD1, HECTD4, HEPHL1, HERC1, HERC2, HES2, HHATL, HHIPL2, HHLA1, HIP1, HIP1R, HIPK2, HIVEP2, HIVEP3, HK2, HLCS, HM13, HMGA2, HMGXB3, HNF1A, HPCAL1, HS6ST1, HSD11B1L, HSDL1, HSH2D, HSPA1A, HTR2B, IARS1, ICA1, ICMT, ICOSLG, IFITM10, IFNLR1, IFT43, IFT56, IGF1R, IGF2, IGF2BP2, IGFBP6, IGFN1, IGSF10, IGSF21, IGSF3, IKBIP, IKBKE, IL13, IL17D, IL1B, IL22RA2, IL27, IL34, IL4I1, ILDR1, ILF3, ILRUN, INAVA, INMT, INPP1, INPP4A, INPP5F, INS-IGF2, INSR, INSYN2A, INTS4, IPCEF1, IQCE, IRAG1, IRAK1, IRAK2, IRF2BPL, ISCA2, ISM1, ISOC1, IST1, ISYNA1, ITGA1, ITGA11, ITGA3, ITGB2, ITGB3, ITPK1, ITPR2, ITPRIPL2, ITSN2, JADE1, JAG2, JAGN1, JAKMIP3, JARID2, JPH2, KALRN, KANK2, KANK4, KAT6B, KCNA6, KCND1, KCNH5, KCNIP4, KCNJ12, KCNJ14, KCNJ16, KCNJ2, KCNK1, KCNK2, KCNK3, KCNK5, KCNN3, KCNQ1, KCNT1, KCNU1, KCTD6, KDELR2, KDM4B, KHDC4, KIAA0319, KIAA0319L, KIAA1549L, KIF13B, KIF16B, KIF17, KIFC2, KIRREL1, KISS1, KITLG, KIZ, KLHDC4, KLHL18, KLHL26, KLHL35, KLK1, KLK13, KLK14, KMO, KMT2D, KMT2E, KMT5A, KNDC1, KNG1, KPNA1, KRCC1, KRT5, KRT75, KRT77, KRT8, KSR1, KSR2, KTN1, KYAT1, LAMA1, LAMA3, LAMA5, LAMB1, LAMB4, LAPTM4B, LAPTM5, LARS1, LATS2, LCA5, LCLAT1, LCP1, LDLRAD4, LDLRAP1, LFNG, LGALS3BP, LGR4, LHFPL7, LIMA1, LIMCH1, LIMS2, LIPC, LIPH, LLGL2, LMAN2, LMBR1L, LMLN, LMNB2, LOC728392, LONP2, LPAR3, LPIN2, LPXN, LRCH1, LRP12, LRP2BP, LRP4, LRP5, LRRC15, LRRC69, LRRC74A, LRTM2, LSP1, LTBP2, LURAP1L, LYN, LYPD2, LYPD6B, LYRM4, LYST, MACC1, MACROD1, MAEA, MAL, MALT1, MAML2, MAMLD1, MAN1C1, MAP3K5, MAP3K9, MAP4K4, MAP6, MAPK8IP3, MAPKAPK2, MAPT, MARCHF10, MARK3, MARVELD3, MASP2, MATK, MAX, MB, MB21D2, MBD4, MBIP, MBNL1, MBOAT7, MBP, MBTPS1, MCAM, MCM5, MCU, MDH2, MDM4, MECOM, MEF2B, MEP1A, MERTK, METAP1D, METTL13, METTL9, MGAT5, MGAT5B, MGLL, MGRN1, MIA2, MICAL2, MICOS13, MID2, MIDN, MIER1, MKNK2, MLLT1, MLLT10, MLPH, MMP12, MMP13, MMP20, MMP28, MMP7, MMUT, MOB2, MORN1, MPC2, MPHOSPH6, MPP1, MPPED1, MPRIP, MROH5, MRPS24, MSI2, MT1M, MTAP, MTCH1, MTHFD1L, MTRR, MUC16, MUC5B, MUSK, MVB12B, MX1, MXD1, MXD3, MXRA5, MYADM, MYBPC2, MYC, MYEOV, MYH11, MYH14, MYL3, MYO1B, MYO1C, MYO5C, MYO7B, N4BP3, NACC1, NADK, NADSYN1, NALF2, NAP1L4, NARF, NAV2, NCAPD3, NCAPG2, NCOA4, NCOR2, NDE1, NDST1, NDUFA10, NECAB2, NECTIN1, NECTIN2, NEDD4, NEDD9, NEK10, NFATC1, NFATC2, NFIA, NFIX, NFKBIA, NGEF, NHEJ1, NHS, NID1, NIPA2, NKD2, NKG7, NLGN4X, NLRC3, NLRP1, NME8, NOP14, NOS1, NOS1AP, NPAS2, NR1H3, NR5A2, NRAS, NRCAM, NRP1, NRXN2, NSD1, NSF, NSMCE1, NSMCE2, NSUN6, NTMT1, NUAK1, NUB1, NUCB1, NUDT4, NUP58, NUP62, NWD1, NXN, OBSCN, OC90, OGDH, OGDHL, OLFM2, OPLAH, OPN3, OSBPL3, OSBPL6, OSGIN1, OSGIN2, OTUD7A, OVOL2, P2RX2, P2RX7, P2RY11, P2RY13, P4HA2, PADI1, PADI4, PAFAH1B1, PAG1, PAK4, PALM2AKAP2, PALM3, PAM16, PANK4, PANX1, PAQR5, PARD3, PARP15, PARVG, PC, PCED1B, PCNX1, PCYT1A, PDE4DIP, PDE9A, PDGFRA, PDGFRL, PDK2, PDK3, PDPR, PDXK, PEBP4, PECR, PEDS1, PEDS1-UBE2V1, PEPD, PEX5L, PGR, PGS1, PHACTR2, PHACTR3, PHACTR4, PHB1, PHF12, PHF2, PHRF1, PID1, PIEZO1, PIEZO2, PIGL, PIK3CD, PIK3R2, PIP5K1C, PIP5KL1, PITPNM2, PKD1L2, PKIG, PKN1, PLA2G4D, PLAC1, PLAG1, PLB1, PLBD2, PLCB4, PLCE1, PLD1, PLEC, PLEKHA5, PLEKHA6, PLEKHA8, PLEKHG1, PLEKHG4, PLEKHH3, PLEKHM1, PLEKHM3, PLEKHS1, PLIN3, PLIN4, PLPP3, PLPPR3, PLXNA4, PMEPA1, PMM2, PNKD, PNPLA1, POLE, POLM, POLR1A, POLR1B, POR, POU2F1, POU2F3, PPAN, PPAN-P2RY11, PPARD, PPARG, PPCDC, PPFIBP1, PPP1R16B, PPP1R9B, PPP2R5E, PPP4R3B, PPT1, PRDM16, PRELID1, PRICKLE2, PRIMA1, PRKAB1, PRKACA, PRKACB, PRKAG2, PRKAR1B, PRKCA, PRKCH, PRKCI, PRKCZ, PRKD3, PRKRIP1, PRLR, PRR14L, PRR15L, PRR5-ARHGAP8, PRR5L, PRRT3, PRTFDC1, PSD2, PSMD1, PSMF1, PTAFR, PTBP3, PTCD1, PTGER3, PTGES, PTGES3, PTGIS, PTK2, PTK2B, PTK7, PTOV1, PTPA, PTPN14, PTPN2, PTPRB, PTPRCAP, PTPRE, PTPRN, PTPRN2, PTPRS, PXDN, PXN, PYCR2, PYM1, QSOX2, RAB27B, RAB30, RAB31, RAB40C, RAB8A, RAI14, RALBP1, RALGPS1, RAMP1, RAP1A, RAP1GAP2, RAPGEF1, RAPGEF3, RASSF3, RASSF5, RASSF8, RBFOX2, RBMS2, RCAN1, RCN1, RCOR1, RCSD1, RDH13, RECQL5, RET, RFT1, RFTN1, RFTN2, RFWD3, RFX2, RGS10, RGS3, RGS5, RGS9, RHBDD1, RHOA, RHOBTB1, RHOQ, RHPN1, RIMS2, RIN2, RIN3, RIOK1, RIPK4, RIT1, RMDN3, RNF144A, RNF207, RNF213, RNF216, RNF38, RNFT2, ROPN1L, RORA, RPA2, RPL27, RPL35A, RPS6KA2, RPS6KB2, RPS9, RPTOR, RREB1, RSPO4, RTEL1, RTF1, RTN4RL2, RTP3, RUNX1, RXRA, SAA1, SAA2, SACK1B, SACK1F, SAMD12, SARDH, SBNO2, SCARA5, SCARB1, SCEL, SCG5, SCHIP1, SCN10A, SCN9A, SCNN1A, SCNN1D, SCOC, SCRIB, SCTR, SDC2, SDK2, SEC11A, SEL1L3, SEMA3F, SEMA4D, SEMA6A, SEMA6B, SENP8, SEPTIN9, SERINC2, SERINC5, SERPINA12, SERPINA5, SFMBT1, SGCA, SGK1, SGPP2, SH2B3, SH3BP4, SH3KBP1, SH3PXD2A, SH3PXD2B, SH3RF2, SH3TC1, SH3TC2, SHANK1, SHANK2, SHB, SHC2, SHC3, SHOC1, SHQ1, SHROOM2, SIK1, SIK2, SIN3B, SIPA1L2, SIPA1L3, SIRT6, SKI, SLAIN1, SLC12A4, SLC12A7, SLC16A3, SLC16A4, SLC1A3, SLC1A5, SLC1A7, SLC20A2, SLC22A12, SLC22A23, SLC24A4, SLC25A37, SLC25A53, SLC26A1, SLC26A8, SLC28A1, SLC2A10, SLC2A6, SLC35D4, SLC35F2, SLC36A2, SLC37A1, SLC37A2, SLC38A1, SLC39A11, SLC41A2, SLC43A2, SLC4A5, SLC51A, SLC60A1, SLC67A1, SLC6A19, SLC6A20, SLC6A3, SLC6A6, SLC75A1, SLC8B1, SLC9A3, SLC9A4, SLCO4C1, SLIT2, SLURP1, SLX4, SLX4IP, SLX9, SMAD6, SMARCA4, SMCHD1, SMG5, SMG7, SMIM14, SMIM17, SMIM24, SMIM5, SMURF1, SNX10, SNX30, SNX8, SOBP, SORBS2, SORCS2, SORL1, SP100, SP110, SPACA6, SPATS2L, SPDEF, SPG11, SPIN1, SPNS3, SPPL2B, SPRED2, SPTBN1, SPTSSA, SRD5A3, SRGAP1, SRGAP2, SRL, SRMS, SRRM4, SS18L1, SSBP3, SSPN, ST14, ST3GAL2, ST3GAL3, ST3GAL6, ST6GAL1, ST6GALNAC1, STAP2, STAT1, STAU2, STC2, STEAP1B, STK10, STON2, STRA6, STRBP, STX10, STX2, STX3, SULF2, SUN1, SUN5, SUSD1, SUSD6, SV2C, SVIL, SYCE1, SYCE1L, SYN2, SYNE3, SYNJ2, SYNPO, SYT1, SYT6, SYTL2, SYTL3, TACC2, TAF4B, TAFA5, TAGLN2, TAMM41, TANGO2, TANGO6, TAS1R2, TASOR, TATDN1, TBC1D14, TBC1D16, TBC1D2B, TBC1D31, TBC1D8, TBC1D9, TBCD, TBL1XR1, TBPL1, TBX5, TBXAS1, TC2N, TCF3, TCF7L1, TCFL5, TECR, TEKT1, TEKTL1, TEN1, TENT4A, TENT5C, TFRC, TGFA, TGFB2, TGFB3, TGFBI, TGFBR2, TGFBR3, THAP4, THRAP3, THSD4, THTPA, TIMM44, TIMP2, TINAGL1, TK1, TLN1, TMC5, TMC6, TMCO1, TMEM120B, TMEM164, TMEM184A, TMEM221, TMEM238, TMEM243, TMEM245, TMEM255B, TMEM260, TMEM270, TMEM45A, TMEM72, TMPRSS6, TMX3, TNC, TNFAIP8, TNFRSF10D, TNFSF18, TNFSF4, TNK2, TNNT3, TNRC18, TOGARAM1, TOM1, TOM1L2, TONSL, TP73, TPD52L2, TPRG1, TPST2, TRAF5, TRAK1, TRAK2, TRAPPC9, TRIL, TRIM2, TRIM37, TRIM55, TRIO, TRIQK, TRIT1, TRPM4, TRPS1, TRPV3, TRPV4, TRRAP, TSEN2, TSKU, TSNARE1, TSPAN16, TSPAN17, TSPAN2, TTC14, TTC21B, TTC3, TTC39C, TTC7A, TUBA8, TUT7, TWF1, TXLNB, TXLNG, TXN2, UBASH3B, UBE2E1, UBE2F, UBE2G2, UBE2H, UBE2L3, UBE2L6, UBE2O, UBE2V1, UBE2W, UBP1, UBTD2, UGT2B15, UGT2B17, UMODL1, UNC13A, UPF1, UQCC1, URB1, URGCP, USHBP1, USP32, USP43, USP49, VAC14, VAV1, VAV2, VCL, VDR, VGF, VIL1, VILL, VKORC1L1, VPS18, VPS37C, VPS39, VPS41, VSTM2A, VSTM2B, VWA8, VWCE, WBP1L, WDFY1, WDHD1, WDR18, WDR27, WDR4, WDR7, WDR93, WFDC1, WFDC8, WFS1, WIPF3, WIPI2, WNK2, WNT3A, WNT7B, WNT9A, WRN, WT1, WWOX, WWTR1, XAB2, XPO6, XXYLT1, XYLB, YARS1, YBX2, YIF1B, YPEL5, YWHAG, ZBTB8A, ZC3H12A, ZCCHC24, ZCCHC4, ZFHX3, ZFPM1, ZFR, ZFYVE1, ZFYVE26, ZFYVE28, ZKSCAN1, ZMIZ1, ZMYM4, ZMYND8, ZNF107, ZNF160, ZNF277, ZNF282, ZNF341, ZNF350, ZNF365, ZNF423, ZNF444, ZNF512B, ZNF532, ZNF536, ZNF551, ZNF552, ZNF569, ZNF579, ZNF611, ZNF678, ZNF699, ZNF701, ZNF704, ZNF71, ZNF710, ZNF765, ZNF787, ZNF827, ZNF836, ZNRF1, ZNRF3, ZSWIM4, ZYG11B

Column: 13148_2022_1333_MOESM12_ESM.xlsx-PC3-3D-DhMRs-genelist-Unnamed_3
Caption: in the 3D-cultured 22RV1 and PC3 cells compared with 2D controls, respectively (Additional file **12**)  Additional file12: Table S4. Analysis of hMeDIP-seq and RNA-seq data of prostate cancer cells
Genes (1133): AACS, AARS1, ABCA13, ABCA2, ABCA5, ABCC1, ABCC11, ABCC6, ABHD11, ABHD2, ABLIM2, ABTB3, ACACB, ACAP2, ACAT1, ACBD6, ACER1, ACSBG2, ACTN1, ACTN4, ACTR2, ACTR6, ACVR2A, ADAM12, ADAM15, ADAMTS12, ADARB1, ADARB2, ADCY1, ADCY9, ADCYAP1R1, ADGRB1, ADGRE1, ADGRE3, ADGRG5, ADNP, AFDN, AFF3, AGAP1, AGFG2, AGO2, AHCTF1, AHNAK, AHNAK2, AJAP1, AK4, AKAP10, AKNA, AKT2, ALDH3A2, ALMS1, ALOX5, ALPK2, ANAPC16, ANAPC2, ANGPTL4, ANKDD1A, ANKRD11, ANKRD24, ANKS4B, ANO9, ANP32B, ANTKMT, AP1M2, AP3B2, AP3D1, AP4S1, APBA2, APC, APOBR, APRT, AR, ARF1, ARFGAP3, ARFGEF3, ARHGAP22, ARHGAP35, ARHGAP39, ARHGAP40, ARHGAP8, ARHGEF10, ARHGEF28, ARHGEF37, ARID1A, ARID4B, ARSG, ASAH1, ASAP1, ASAP2, ASB6, ASGR1, ASIP, ASS1, ATAD2, ATCAY, ATP10B, ATP2B2, ATP5F1A, ATP5F1D, ATP5MF, ATXN10, ATXN7L1, BAG3, BAIAP2, BAMBI, BATF, BAZ1B, BCL6, BCL9L, BCO1, BCOR, BFSP2, BICD1, BICRA, BLVRA, BMF, BMP5, BOC, BORCS5, BPI, BPIFA2, BPIFB2, BPIFB3, BPIFB4, BPIFB6, BRD4, BSG, BSPH1, C17orf67, C1QB, C2orf69, C8orf82, CABLES2, CACNB4, CACNG2, CACNG4, CACTIN, CALY, CAMSAP3, CAND1, CANX, CAPN5, CARD11, CASP14, CASQ1, CASZ1, CATSPERD, CBARP, CBFA2T2, CBX4, CBX8, CCDC12, CCDC186, CCDC40, CCDC57, CCDC6, CCDC77, CCDC9B, CCL17, CCN4, CD2AP, CD300A, CD5, CD9, CDC14A, CDCA4, CDH22, CDH4, CDH5, CDK2AP1, CDK5R1, CDKN3, CDT1, CDYL, CDYL2, CEACAM20, CELF4, CELF5, CEP120, CEP170B, CEP192, CEP350, CERS4, CES5A, CFAP99, CHAF1B, CHCHD6, CHD2, CHD5, CHD6, CHD7, CHKA, CHORDC1, CHPT1, CHRM3, CHRNA2, CHST8, CIB1, CIMAP1D, CLDN14, CLIP2, CLMN, CLSTN1, CLTC, CMKLR1, CMTM8, CNBP, CNOT1, CNOT8, COG2, COL11A2, COL14A1, COL22A1, COL26A1, COL28A1, COL5A3, CORO2A, COXFA4L2, CP, CPAMD8, CPD, CPN2, CPSF4, CPSF6, CPT1A, CPT1C, CPTP, CPZ, CRHR2, CRIP2, CRMP1, CROCC, CRTAC1, CRTAM, CSAD, CSGALNACT1, CSNK1A1, CSNK1D, CST11, CTBP2, CTNNA1, CTNNB1, CTNNBL1, CWC22, CWF19L2, CYP19A1, CYP1A1, CYP20A1, CYP4F3, DALRD3, DAPK1, DAZAP1, DBN1, DCHS1, DCST1, DDB2, DDHD1, DDIT4, DDX6, DDX60, DEFB116, DEFB119, DEGS1, DEK, DENND11, DEPTOR, DEUP1, DGKG, DHCR7, DHX15, DHX34, DHX9, DIDO1, DISC1, DLG5, DLGAP2, DNAI1, DNAJC5, DNMT3A, DOCK10, DOCK9, DOT1L, DPH7, DRAXIN, DRC7, DSCAM, DSTN, DTX2, DYNC2H1, DYRK2, EBF4, ECE1, EDN2, EEF1A2, EEF2K, EEFSEC, EFCAB6, EFEMP2, EFHD1, EFNA1, EFNA5, EFNB2, EFR3A, EFR3B, EGFR, EGLN2, EHMT1, EID3, EIF2AK2, EIF3B, EIF4B, ELAVL3, ELF3, ELN, ELOVL2, ELSPBP1, EMB, EML1, ENTPD5, ENTPD6, ENTREP2, EPC1, EPG5, EPPIN, ERBIN, ERICH1, ERO1A, ESPNL, EVC2, EVI5L, EXOC4, EYA3, EZR, FAM110B, FAM117B, FAM13C, FAM149A, FAM168B, FAM184B, FAM222B, FAM3D, FBLN2, FBN3, FBXO28, FBXO36, FBXW11, FCHSD2, FGF3, FHIP1A, FHIP2A, FHIP2B, FLII, FLNB, FNBP1, FNDC3B, FNIP2, FOLH1, FOXK1, FOXN3, FSCN2, FUBP1, FZR1, G3BP2, GABBR2, GABPB2, GABRA5, GABRG3, GABRR3, GALNT7, GALR1, GAPDH, GCNT2, GDF15, GDI2, GDPGP1, GET4, GFPT1, GGCX, GLCE, GNA11, GNA12, GNA15, GNB4, GNPTAB, GOLGA4, GOLM1, GOLPH3, GOT1, GP2, GPATCH2, GPBP1, GPR35, GPR39, GPSM1, GPT, GPX4, GRAMD1A, GRAMD2A, GRAMD4, GRHL2, GRID1, GRIN2A, GRM4, GSG1L, GSK3B, GTF2H3, GTF2I, GUCY1A2, H2AC12, H2BC12, HAO1, HBS1L, HECTD2, HECTD4, HELZ2, HES4, HGSNAT, HHLA1, HIBADH, HIF3A, HIPK2, HIVEP1, HIVEP2, HIVEP3, HK1, HLCS, HMGCLL1, HNF1A, HNF4A, HNRNPC, HNRNPF, HOOK3, HS3ST4, HSD17B13, HSF2BP, HSH2D, ID1, IFFO1, IFFO2, IFITM10, IFRD1, IFT140, IGF2, IGF2BP3, IGFBP1, IGFN1, IGSF21, IGSF9B, IL12RB1, IL1RAP, IL20RA, IL27, IL2RA, IL6R, ILF3, INHBB, INMT, INO80, INS-IGF2, INTS11, INTS7, INTS8, IP6K3, IPCEF1, IPO7, IQANK1, IQSEC2, IRAK2, ISL2, ITGA11, ITGB5, ITIH3, ITPK1, JAKMIP1, JAKMIP3, JPT1, JTB, KANSL1, KBTBD11, KCMF1, KCNIP1, KCNJ6, KCNK5, KCNQ2, KCTD1, KDM4B, KDM5A, KHDRBS1, KIAA0319, KIAA1549, KIF17, KIF3B, KITLG, KLC1, KLHL26, KLK1, KLK15, KLK2, KLK5, KMT2C, KPNA3, KRT8, KRT80, KSR2, KYAT1, LAMC1, LCK, LCP1, LFNG, LGALS4, LGMN, LHFPL7, LHX8, LIFR, LIMA1, LIMCH1, LIN54, LIN7A, LIPE, LLGL1, LLGL2, LMF1, LMNA, LNPEP, LOC728392, LONP2, LPA, LPAR3, LRATD1, LRP12, LRP5, LRRC14, LRRC24, LRRC4C, LRRC74A, LRRC8A, LRRC8B, LSP1, LTBP3, LUC7L3, LYST, MACC1, MACIR, MAFK, MAG, MAN1A1, MAOA, MAPK4, MAPT, MARK4, MARVELD3, MASP1, MAT2A, MATK, MATR3, MB, MBNL1, MBP, MCF2L, MCPH1, MCRIP2, MED13L, MEF2A, MEF2C, MEF2D, MEIS3, METAP2, METRN, MFHAS1, MFSD8, MGAM, MGAT4A, MGLL, MICU2, MICU3, MIDEAS, MINAR1, MKLN1, MLLT1, MLLT11, MLLT3, MLLT6, MLPH, MLXIP, MNX1, MOB2, MON2, MORF4L1, MOV10L1, MPG, MPPED1, MPZL1, MROH5, MRPS27, MRPS35, MRTFA, MSL2, MTA1, MTG2, MTHFD1L, MTMR12, MTRFR, MTUS1, MUC16, MUC2, MUC6, MYBPC2, MYC, MYEOV, MYH14, MYH15, MYH9, MYO5C, MYO7B, MYOT, MYRIP, NAA15, NAA35, NABP1, NACC2, NADK, NAP1L1, NASP, NATD1, NBPF1, NCAPD3, NCF4, NCOR1, NCOR2, NDUFAF2, NDUFC1, NDUFS4, NELFA, NET1, NFE2L2, NFIA, NFIB, NFIX, NFXL1, NGEF, NHEJ1, NHERF2, NHSL3, NIBAN1, NINJ2, NIPA2, NKD2, NKG7, NLRC3, NLRP1, NOC2L, NOS1, NPC1, NQO1, NRARP, NREP, NRP1, NSD2, NSMCE1, NSUN6, NTHL1, NTMT1, NUCKS1, NUDT3, NUDT4, NUP153, NUP50, NUP98, NVL, NWD1, OAZ1, OCLN, ODAD1, ODR4, OGDH, ONECUT3, OSBPL3, OTOF, OTUD4, OTUD7A, OVOL2, PACS1, PACSIN1, PACSIN2, PADI4, PAFAH1B1, PAK4, PALD1, PANK3, PAPOLA, PAPSS1, PAQR4, PARD3, PARVA, PARVG, PAX4, PAX7, PAX9, PCCA, PCNT, PDE8A, PDE9A, PDIA5, PDLIM5, PDPK1, PEAK3, PEMT, PEPD, PER2, PEX5L, PFKFB3, PGC, PGCKA1, PGM2L1, PGPEP1, PGRMC2, PHACTR3, PHB1, PHF2, PHLDA2, PIEZO1, PIK3C3, PIP4K2A, PJVK, PKD1, PKD2L2, PKIB, PKMYT1, PKN1, PLD6, PLEKHA1, PLEKHA7, PLEKHM2, PLET1, PLG, PLPPR3, PLXNA4, PLXNB2, PM20D2, PNPT1, POGZ, POLR2A, POR, PPEF1, PPP1CB, PPP1R16A, PPP2CB, PPP2R2A, PPP3CA, PRDX1, PRKAA1, PRKCH, PRKCQ, PRKG1, PRKN, PRKRA, PRLH, PRLR, PRR5-ARHGAP8, PRR7, PRRC1, PRRG4, PRUNE2, PSAT1, PSD2, PSD3, PSTPIP1, PTBP1, PTBP2, PTBP3, PTGER3, PTGES3, PTMA, PTPMT1, PTPN12, PTPN13, PTPN9, PTPRJ, PTPRN2, PTPRS, PUM1, PWWP2B, QTGAL, RAB11B, RAB11FIP3, RAB13, RAB39A, RAB3B, RAB40C, RAD21, RAI1, RALB, RALBP1, RALGPS2, RALY, RAPGEF6, RASA2, RASAL2, RASSF3, RBL2, RBM39, RBM47, RCC2, RERE, RET, RETREG1, RHOBTB2, RHOH, RHOT2, RHOU, RIC1, RMI1, RNF126, RNFT2, RPL13A, RPP30, RPS11, RPS6KC1, RRBP1, RREB1, RRM2, RXRA, RYR1, S100P, SACK1B, SAFB, SAMD11, SAMM50, SATB2, SBF1, SBNO2, SCAF4, SCAPER, SCARA5, SCG5, SCIN, SCMH1, SCN5A, SCNN1B, SDK2, SDS, SDSL, SEC11A, SEC23IP, SECISBP2L, SECTM1, SEMA3C, SEMA4B, SEPHS1, SEPTIN7, SEPTIN8, SERPINA12, SERPINA5, SERPINA9, SERPINB6, SFI1, SFMBT2, SGCA, SH2D4A, SH3BGR, SH3BP2, SH3BP4, SH3PXD2B, SHANK2, SHC2, SHC3, SHISA7, SHLD1, SHMT2, SHQ1, SIK1, SIPA1L3, SIRT5, SIRT6, SKAP2, SKI, SKIC3, SLC12A9, SLC16A3, SLC19A1, SLC22A12, SLC22A23, SLC25A10, SLC25A24, SLC25A26, SLC25A33, SLC25A34, SLC25A36, SLC26A5, SLC29A2, SLC30A1, SLC35A3, SLC38A10, SLC38A9, SLC47A2, SLC4A4, SLC4A5, SLC67A1, SLC6A17, SLC6A3, SLC7A1, SLC9A2, SLC9A3, SLC9A8, SLCO2A1, SLMAP, SLTM, SMCHD1, SMCO4, SMIM14, SMIM20, SMIM24, SMPDL3A, SNRNP70, SNX10, SNX32, SNX8, SOAT1, SORBS1, SORT1, SOWAHA, SP3, SPAG6, SPATA13, SPDEF, SPECC1L, SPEN, SPG11, SPPL2B, SPRED2, SPTBN1, SPTBN4, SRBD1, SREBF1, SRGAP1, SRL, SRP9, SRRM3, SRRM4, SSU72, STAP2, STEAP2, STK25, STKLD1, STON2, STRBP, STRN, STX3, STXBP2, SUCO, SUN1, SUN5, SUSD1, SUSD6, SV2C, SVIL, SYBU, SYCE1, SYK, SYNGAP1, SYNJ1, SYNPO2, SYPL1, SYT2, SYT6, TACC3, TAF2, TAF4, TAF5, TANGO2, TAPT1, TARBP1, TAS1R2, TAS1R3, TASOR2, TBC1D14, TBC1D16, TBC1D2B, TBC1D4, TBC1D8, TBCD, TBCEL, TBL1XR1, TBX5, TCEA1, TCEANC2, TECR, TEKTIP1, TELO2, TET1, TFDP1, TFPI, TG, TGFBI, TGIF1, TGIF2, TGM2, THBS2, THOP1, THRAP3, TIMELESS, TKT, TM9SF3, TMEM106B, TMEM120A, TMEM121B, TMEM129, TMEM132B, TMEM132C, TMEM132D, TMEM204, TMEM221, TMEM238, TMEM255B, TMEM260, TMEM270, TMEM72, TMIGD3, TMPO, TMPRSS3, TMPRSS6, TMSB10, TNFAIP8, TNFRSF10B, TNK2, TNNT3, TNRC6C, TNS3, TOB1, TOLLIP, TOX3, TPCN1, TPD52, TPD52L1, TPK1, TPP2, TPPP, TRA2A, TRABD, TRAF3IP2, TRAP1, TRAPPC6B, TRAPPC9, TRIB3, TRIM14, TRIM2, TRIM28, TRIM36, TRIP12, TRIP6, TRPM2, TRPV4, TSC2, TSC22D1, TSEN15, TSNARE1, TTC13, TTC27, TTK, TUBGCP3, TUT7, TXNRD1, UACA, UAP1L1, UBALD1, UBAP1, UBE2G1, UBE2H, UBE2I, UBE2L3, UBE2R2, UBP1, UGDH, UGT2B10, UNC13A, UNC5B, UNC5C, UPK3A, USP10, USP22, USP48, USP6NL, UST, UVSSA, VARS1, VAV1, VOPP1, VPS37A, VSTM1, VSTM2B, VWA7, WAC, WAPL, WDFY1, WDFY4, WDR18, WDR19, WDR6, WDR82, WFDC8, WNK1, WNT2B, WNT3A, WNT7A, WTAP, WWC1, WWOX, WWP1, XPO1, XRCC3, XRN2, YEATS2, YIF1B, YTHDF2, YWHAE, YWHAZ, ZBTB16, ZBTB38, ZBTB7A, ZC3H13, ZC3H4, ZDHHC20, ZFPM1, ZFYVE16, ZNF277, ZNF367, ZNF592, ZNF644, ZNF652, ZNF771, ZNRF1, ZRANB1, ZSWIM4
